Gene lists read by software from the paper's tables and supplementary files (Rummagene). Names were converted to human gene symbols, whatever the organism studied; row order is not kept.

Genes (850): DLD, GNPTG, OLFML2A, SCPEP1, ARPC1B, RPS28, HSPA9, RPN2, ANPEP, ALDOA, GNAI2, GUSB, GLB1, DSTN, METRNL, GSTP1, SRGN, PCSK5, CD248, NPR3, PSMF1, PDLIM4, PPIB, CORO1C, COL1A1, ACLY, CRK, ACO1, CTBS, PRDX4, GPC4, SYNCRIP, HSP90B1, CRIP2, DSP, CTNNB1, HMCN1, CDC42, COL4A1, GSPT1, IDUA, CTSO, CCT8, RNH1, TGFB2, NPM1, FLNC, FUCA1, PPIC, VWA1, RAB7A, CD14, ABHD14B, SERPINA1, SERPINI1, PDGFRA, RPS3, SMOC1, ME1, PSMA4, RDX, SMPD1, PLA2G15, EFEMP2, SDCBP, INHBA, NUTF2, OTUB1, LOXL2, HSPG2, UBE2L3, EFEMP1, PTBP1, IARS1, PDGFRL, HNRNPA2B1, EPRS1, LAMP2, COPZ1, FKBP9, COL14A1, ADAMTS2, CTSK, PTK7, GASK1B, CDH13, MAN1A1, CTHRC1, SAA1, LBP, RSU1, ERP29, TGFB1, MAP1A, EIF4G1, MDH1, TFRC, HSPB1, CAPZA2, PGD, TWF2, RPS3A, PCSK9, THBS2, PALM2AKAP2, BAG3, ASMTL, GBE1, NAMPT, LRP1, GLA, B4GALT1, NSFL1C, TAGLN2, ADH5, SLIT3, PSMD11, MFGE8, FAM20A, CTTN, EXT1, NAGLU, B3GALNT1, HAPLN1, CUTA, CCT6A, DARS1, ECPAS, DPP3, B3GAT3, VCAN, SPTBN1, PDGFRB, GSR, HSPA13, ETF1, PCOLCE, VMO1, SOD3, CREG1, ADAMTS7, XRCC5, G6PD, C1R, RPS7, PKM, UGP2, DPT, SEC31A, NEDD8, AARS1, SCUBE3, PFN2, PLEC, CSE1L, FBLN7, POLR2H, HSP90AA1, EXTL2, VCAM1, LAMB2, WNT5B, PPP2R1A, AHCY, TPI1, LMNA, FH, IPO5, CMPK1, WARS1, ADAM10, COL6A3, PLOD2, PSMD1, COL21A1, COL7A1, S100A11, RNASE4, EIF4A2, COL18A1, NAGA, ALDH16A1, ENPP2, PRCP, COL5A3, PRDX6, GOLM1, FMOD, TNC, PREP, PLTP, AXL, RRBP1, LGALS3BP, PSMC6, PSMC2, H4C1, OGN, PLD3, TGFBR3, PAM, SULF1, RAN, LAMA2, SERPINF1, COMP, TXN, MVP, RPLP0, PIR, MINPP1, FKBP3, CSRP1, ARHGAP1, HSPA8, IGF2, ANXA6, ADAMTS1, MYL6, TALDO1, ROCK2, IGFBP7, CTSC, GRB2, ITGB5, PDXK, DDB1, PLXDC2, SSC5D, NPC2, VPS26A, TPT1, PRG4, CAP1, SEC13, PHPT1, GDF5, GAPDH, RPS2, TOM1, NID1, ZYX, HEXA, AP2A1, APOE, ARPC4, P4HA2, TSKU, ECM2, CARM1, FBLN5, COL6A2, SOD1, NUDT5, PLS3, QSOX1, LGALS1, MEGF8, SPARCL1, LUM, CTSB, VCL, HSPD1, CAPG, HTRA1, FBN1, SERPINA3, CLIC1, ENG, MMP3, SEC23A, NME2, PHGDH, PPP1R12A, ITGB1, ACTR2, CPA4, CORO1B, SPON2, CDH2, DCTN1, RPL4, CNDP2, CNN2, RPS16, LGALS3, COL16A1, MAN2B1, RPS23, STRAP, KPNA1, AKR1C3, PGM2, CALD1, NEO1, TGM2, CAPZB, CARS1, FAP, EIF3F, BLVRB, EDIL3, RPL18, KITLG, GRN, PSMD7, A2M, CCN2, VASN, ENPP1, EML2, PAICS, CTSZ, PSMD13, ABI3BP, CKAP4, ARSA, PRDX3, PRKDC, AP1B1, ABHD14A, RBP4, GALNT10, ANGPTL2, SFPQ, SF3B3, CCN5, TCP1, TRIM28, CCT7, TPM1, LDLR, PCBP1, ATP5F1B, CTSL, COL5A1, OXSR1, CDH11, PARK7, HEBP1, ACTR3, MCAM, SRM, NUCB2, LAMC1, KPNB1, GCLM, UFM1, GORASP2, FAM20C, MATN3, SIL1, PTPRG, PAFAH1B1, PEPD, PLIN3, LTA4H, SELENBP1, QPCT, CRYAB, GAS6, TPD52L2, HYOU1, SPARC, MDH2, PROS1, GSN, PDLIM1, CLEC11A, COL5A2, TXNDC5, GALNT2, ERAP1, IQGAP1, CRTAP, FSCN1, SERPINH1, CHRDL1, LIPA, GPC6, RNPEP, VCP, UAP1, RPS12, CFB, LAMB1, SERPINE2, PARVA, MAP1B, LGMN, DKK3, PRELP, MAN2B2, ATP5F1A, CFI, EZR, IPO9, TOR1B, CAND1, SIAE, FAM114A1, PLOD3, ATP6V1B2, RUVBL1, FN1, CTSA, HEXB, GLUL, ARSB, FBN2, CHI3L2, ACAN, ADAM17, IGFBP6, MXRA5, CLMP, COL4A2, BMP1, CALU, P3H1, UCHL3, PITPNB, CPN2, POLR1A, CCT3, SND1, COL6A1, PSAT1, PEA15, PGM3, EIF4B, SERPINE1, PSAP, LAMA4, B2M, AIFM1, DAG1, SMPDL3A, PGM1, DPYSL2, AKR1A1, CCT2, HSPH1, YWHAZ, PLOD1, GSTO1, PSMC4, PTX3, COL12A1, ELN, RCN1, PRDX2, CD44, CAPZA1, AKAP12, PSMC5, GALC, B4GALT5, KPNA3, COL1A2, AHSA1, YWHAB, PAPPA, CTSS, PDIA4, LMO7, PRSS23, ENOPH1, CSPG4, SERPINB6, ATIC, COL11A1, TIMP1, SGSH, GOT1, ADAMTSL1, PNP, COL3A1, GDI1, FST, ARPC1A, VARS1, STAT1, MAP4, CRYZ, FLNB, NEGR1, PRDX5, RPL15, ANXA1, TXNDC17, SNED1, GFPT1, BASP1, NUCB1, WDR1, AGRN, LOX, CFD, UBE2K, ITGA5, BGN, ILF3, ALCAM, FBLN2, GOT2, USP5, GALNS, ANGPT1, FERMT2, PSMD5, RPS4X, NUCLEOLIN, KIF5B, CPQ, SERPING1, TWF1, CPPED1, NME1, HSP90AB1, CAST, NID2, EIF6, UBA1, EXT2, COL2A1, HSPA5, PSMD3, PABPC1, DCN, MMP2, ARPC2, PLBD2, GLRX, NFASC, DPP7, OLA1, MMP13, UCHL1, ALPL, AOX1, CEMIP, ACTN4, EIF4A1, MANBA, PLXNB2, AP1G1, ITGBL1, TLN2, CHST3, RPL5, PYGL, ASS1, FAT1, PCOLCE2, ARF4, EIF3A, ISLR, AEBP1, OLFML3, YWHAE, CAPN2, UGDH, ITM2B, CSF1, THY1, RPSA, PSMA6, EIF3M, MAN2A1, GPI, GANAB, OLFML2B, SPOCK1, MFAP4, GNS, PEBP1, HSPA4, COL8A1, PRRC1, THBS3, ILF2, SLC3A2, PSME1, CST3, PRKAR1A, RNASET2, MTAP, GLO1, HEBP2, C1QBP, SVEP1, ASAH1, MRC2, SDF4, MFAP5, CA12, PPIA, COPB1, LAMP1, PSMC1, STC2, PDLIM7, PDGFD, TNFAIP6, TPP1, IGFBP2, TNFRSF11B, CAVIN1, CFH, AHNAK, FUCA2, RAD23B, GNB1, PXDN, NAGK, COPE, APLP2, CHI3L1, TKT, SCG2, GBA1, HDGF, TXNL1, XPNPEP1, MIF, CTSF, NRP1, XYLT1, MAMDC2, CLN5, APOD, FAT4, RPL24, FLNA, GALNT5, HSPE1, TFPI, PTPRK, GYG1, CBR1, OAF, ACTN1, EEF2, HP, LAP3, EMILIN1, YWHAQ, CKB, CD109, KCTD12, PDCD6IP, C1RL, COTL1, PSME2, PSMD2, FABP5, ASPH, TNPO1, G3BP1, VIM, VIT, STK17A, NPEPPS, AP2B1, ADK, IGFBP4, CHID1, FNDC1, CALR, GAA, CNN3, LDHB, CRLF1, POSTN, CPM, PRDX1, FASN, C1S, SERPINB1, YWHAG, PROCR, MYH9, RAB10, RPLP2, MMP19, GDI2, LOXL1, ADAM12, COPB2, TXNRD1, VASP, APEH, PCBP2, HLA-C, DNASE2, PTGDS, MSN, ANXA5, GALNT1, RPS8, CCT4, CRIM1, COPG1, SH3BGRL3, GCN1, GM2A, C3, EHD2, HARS1, LMAN2, RPS9, PLAU, KARS1, EEF1B2, PODN, RTN4, NT5E, PYGB, RCN3, SRPX, RPL7, ARCN1, BBS7, GPC1, ENAH, CTSD, CLTC, OMD, ANGPTL1, TSN, CCT5, P4HB, FBLN1, NRBP1, NMB, TMOD3, PSMC3, ATRN, S100A6, CAPN1, MAP1S, YWHAH, CLEC3B, COPA, XRCC6, SPTAN1, CLU, ATP6V1A, NIBAN2, ADD1, FAH, PPP1R7, CFL2, PDLIM5, IDH1, EPDR1, PSMA2, RACK1, FSTL3, VPS35, HK1, DPYSL3, APP, HADHA, PGAM1, SH3BGRL, FSTL1, BTD, SERBP1, DYNC1H1, MYO1C, ARHGDIA, HUWE1, NAP1L1, HNRNPK, GALM, MXRA8, RPL12, NNMT, CPNE3, LDHA, PGK1, ANGPTL4, RPLP1, TF, AK1, NEU1, CCDC80, MGAT1, ENO1, NDNF, TLN1, CAD, GCNT1, TGFBI, COPS2, JUP, UBAP2L, CLIC4, CD81, TAGLN, LTBP2, INF2, SEMA7A, LOXL3, USO1, NRCAM, ATP6AP1, TIMP2, RBM3, MATN2, FKBP10, ECM1, SRPX2, PAFAH1B2, PFN1, PSMD12, UGGT1, PDIA3, PALLD, PDIA6, ITGAV, WNT5A, GLRX3, CFL1, B4GAT1, EIF5B, ERP44, TTN, PTGR1, PICALM, GGH, SYNE1, DKK1, CLSTN1, MGAT5, EEF1G, KTN1, FAM3C, MBTPS1, SOD2, ATP6AP2, IGFBP3, PGLS, LTBP1, MMP8, PDGFC, ADAM9, EEF1D
Column: 41467_2025_60760_MOESM3_ESM.xlsx-MR_of_flat_vs_pillar_D_ipp-Gene_names

Paper: PMC12254341
